Source: Rummagene, which extracts columns of genes from supplementary tables. Genes are given as human symbols even where the study used another organism, and not in the table's order.

Genes (45): SLC2A3, CASP3, E2F1, TNFRSF21, CCNB1, CASP4, MCM6, BCL2L11, PKMYT1, EPHA2, CYP3A5, ORC5, CASP1, CYP3A7, ABCC2, TNFSF10, CYP1B1, JUNB, SLC6A6, APAF1, ABCC3, FAS, HBEGF, SLC2A14, BBC3, PCNA, CDC25C, SLC7A11, HRK, SLC39A8, RGS2, IRF7, PMAIP1, TGFB2, SLC7A5, ESR1, CDKN1C, GCLC, RBL1, PPP1R14C, CCNE2, PDK4, SPRY1, PPARA, LRRC8A
Column: mmr-31-01-13370.nxml-Table_I-A_Nuclear_receptors_meta-pathway_upregulation

Genes (1052): RAB42, FZD6, APCDD1, KNL1, RAD51C, CLEC2A, SLC7A5, ID3, UBE2E3, CEP70, FABP3, H2AC7, DNAJB5, TUBB2A, CORO2A, SPC25, TUBB6, HACD1, ETV6, KRT18, GBP5, WASF3, C17orf107, HLA-DPB1, CLEC2D, PCNX3, SPOCD1, F10, PSORS1C1, PTPN18, PTPRJ, ST8SIA1, C12orf76, ADGRB2, TSPAN10, APOBEC3C, PODNL1, IFITM10, MAMSTR, ZCCHC3, PINLYP, KALRN, MMP3, C5orf24, NEFM, RDH5, VPS4A, TK1, EPHA2, CYB5D1, NUPR2, HLA-DMA, JCAD, SLC22A17, SLC2A3, FASN, DPY19L3, PURB, MRPS21, EPB41L4B, POLR3K, CBLB, CNKSR3, KLHL30, ATP6V1C1, ACAD10, S1PR1, COPS3, ME1, TOR2A, LRRC17, SCARB2, SOX11, FBXO27, LMBR1L, ZDHHC11, B4GALNT1, FIBIN, ROGDI, TMEM127, ARHGEF25, TTYH3, BHLHE40, FGF5, FADS1, AKTIP, PKMYT1, CAP2, CNN1, ANKRD44, MPP1, IDO1, ZNF365, PSMD10, DIRAS1, UHRF1, RNF41, N4BP2L1, ACOT11, PEX13, IFFO2, IL27RA, SLC25A37, PTPRB, SMOX, ZNF608, HMGN4, CXCL14, BST2, OPLAH, BRWD3, ADAM12, DSEL, ARF6, ID4, TBC1D8, H2AC19, LRRK2, HECA, RNF141, ENTPD6, MYLIP, ACO1, ATL1, POU2F2, RASD1, CALU, PSG2, AUH, PPP1R14C, TUBB8, GADD45G, KLHDC3, CYP51A1, DYNC1I1, ABCC2, HHIP, SGCD, CREBL2, THSD4, RNF152, PCSK7, SRXN1, MUC1, GPER1, BMP1, FAM209A, NANOS1, KDM1B, CTDSP2, RSPO4, TET2, DCBLD1, SHMT1, KAZALD1, PPARA, MFAP2, SLC2A6, SESTD1, PHF20, CDCA7L, KIT, PHLDA2, YPEL3, CYP2U1, RNGTT, GSTM5, GDF6, CCDC152, DOK3, DZIP1, RBM47, UBALD2, NR0B1, KDM7A, NID1, ADCY7, GAL3ST4, FAM117A, OLFM1, COL21A1, TNFRSF6B, NEFH, CRYM, FAM167A, NFYB, BRIX1, AVIL, RASSF4, LDHD, CHAF1B, ZNF697, SFT2D3, TSPYL5, RGN, CHAC2, CALD1, PXMP4, MNS1, DBNL, DUSP6, HAS2, FAM222B, CDA, NUDT7, NKIRAS2, FAM222A, C3orf80, GPAM, TLR4, NID2, EVI2B, DCLK1, MT1E, PGA3, CREG2, NUP58, NUFIP1, FAM167B, SMPDL3A, SAXO6, PODXL, ATP8A1, SPRN, KLF3, MYRIP, CYP3A7, SOX4, RPL32, MT1B, KDM3A, DOCK10, EPHA4, YAE1, ESRRA, H2AC21, MALL, SESN2, ACOT7, CTSS, PCNA, KRT19, CRIM1, PLEKHA3, ADAM17, HEXIM1, OAS3, MLF1, ADA2, IDH2, EBP, SPATA13, NDUFA13, CACFD1, TUBA1A, RCC2, BEX1, HKDC1, IRAG1, TUB, ACOT4, ANKRD46, JAM2, USB1, XAF1, CGREF1, LRRC8A, PPP1R14A, MAN1C1, TENT5C, PAK4, GTF3C6, ARL2BP, OLFML1, CEP41, CRIP1, MBOAT7, RIIAD1, APAF1, LURAP1, CASP1, FAM13A, ELAPOR1, MLEC, REC8, PAOX, ATP6V0E2, PTGES3, NFIA, PMVK, CLGN, CTSZ, TNFSF10, INMT, WFDC1, ZNF432, PEX10, ZNF300, BAZ2B, TP53INP1, CXCL1, BRWD1, BTG1, RFTN1, PNMA8A, UCP2, ZNF789, SLC18B1, STYX, NRM, TCEAL7, PLGRKT, MXD1, AMIGO1, ZMYND10, BMPER, ACTA2, ECE2, ANKRD65, AKR1B15, PPFIBP1, ALDH4A1, GPHN, CAND2, FLG, POLE2, ANLN, LILRB3, POLA2, KRT14, PFAS, C1QTNF6, PARP8, YES1, PIMREG, BORCS6, MAT2B, BATF2, ADRA2A, CD164, TNFSF4, TMEM121, ZFYVE9, TNFRSF21, RNF112, TIPE3, LCORL, ADAMTSL4, MYL2, CYB5R4, GIMAP2, FAIM, TMEM71, ATXN1, SWAP70, HYKK, FGL2, ADAMTS4, NRBP1, RNF38, HOMER2, SEMA3B, MAPK9, SEMA3D, TXNIP, CYP1B1, BMF, MAP2K6, DHRS12, TLX2, FANCM, CFHR3, CD163, DNMT3B, SCOC, SERHL2, PARP12, ARHGDIB, KCNN4, TMEM14A, CD83, F3, HNMT, DKK3, GPR155, SOD2, CBX1, FAM217B, LMCD1, PRADC1, CCL2, RETREG1, SCAMP1, PLSCR1, GSTT2, CYP2D6, IGF2R, ATP2B4, B3GALT2, ENTPD7, LYPD6B, HSPB7, VGLL3, PRLR, UBE2T, MED21, E2F1, NMI, TLR3, CCNB1, HBS1L, EPSTI1, PLAAT4, ERAP1, TMEM164, ABCC3, ADH1C, CDH15, IL11, DHCR24, PHF10, TMEM101, LIPH, CCNE2, CEP128, CFAP119, SLC39A8, TPX2, ITGA7, SPP1, CDCA7, ZCCHC24, PLCB4, IL1RAP, FILIP1L, TAFA5, OSCP1, HBEGF, PRKX, PDK3, MAFB, RASSF2, TOM1L1, CITED4, ADPRH, CTNND2, CCIN, ALDH1B1, AVL9, KLHDC9, ISG20, MCAM, KIAA1549, UCN, CEP72, DNAJC28, GINS2, USP18, RTN4IP1, RNF150, MFSD2A, CABLES1, NIPA1, SMIM3, COL6A6, FOXG1, SAP25, ADTRP, DMKN, CCDC59, MYH10, THY1, ZWILCH, GSAP, IFITM1, ALDOC, LNPEP, CDC25C, ZNF883, C6orf120, IL7, MX1, IL4I1, FLYWCH1, HLA-F, BMP2, MRPL19, TBC1D1, FAM161A, DNAJC6, NACAD, PSMD1, PCGF3, MTMR2, MAGED4B, ATF3, TARS2, HAAO, SATB1, GMPPB, PAX3, POGLUT3, STEAP2, IRF7, LRP8, SELENBP1, POP1, AHNAK, SLC44A1, ETFBKMT, KCNJ6, CHRM2, TFPI, G0S2, TM7SF2, ITGA3, TENM2, EFNB2, PPT2, YAF2, ARAF, RIGI, CCBE1, PMAIP1, CASTOR1, ABHD8, HTR2A, PEX19, ZNF185, ETS1, LCOR, HNRNPU, PTK7, MT1HL1, TOR4A, DSE, PTEN, GDPGP1, MT1F, CYP3A5, ENHO, DENND11, FAXDC2, TRIP13, PLIN2, CYFIP2, EPDR1, RAB37, PMEPA1, KRT32, LRCH2, FBXO36, CCDC136, PPP1R9A, FGD6, TIGAR, NTSR1, HERC6, APLP1, ARPC1A, SLC1A7, RPL28, SLC44A3, ZFTA, GCLC, TSC22D4, PARP14, KLHL20, DOK5, REEP2, TBCD, DHX58, RASSF9, IGF2BP1, CEND1, CD9, MT1M, COG6, PDPN, LMOD1, TMEM43, NFIB, PAIP1, SYTL1, B9D1, CBY1, LRRC32, PRKCZ, CPE, CCL26, PLEKHJ1, ATP6V1G2, MOK, GOLGA4, PLXND1, FAM180B, PCDH18, PDCD4, SLC39A2, CRELD2, SESN1, JUNB, TRIM46, HERC5, ARRDC2, TNFSF13B, CASP3, TNC, AMPH, TBXA2R, FGF1, SAMD12, TMEM225B, MTPN, FDX2, PLPPR4, RASEF, ZFP36L1, TNK2, RNF122, MAPK8, PAIP2, PTGS1, LY6K, ASPN, CCDC167, PCYOX1, FOXL1, PNRC2, ORAI3, DNAL1, CEP78, MAP3K5, RRAD, MGARP, IGF2BP2, SULF1, PDLIM7, KLF2, CPOX, CABCOCO1, SLC3A2, CPT1C, PAG1, F2RL2, SLC6A6, FERMT1, FAS, CNGA3, PRPF4, TMED5, ADAM8, RHEBL1, UBASH3B, DHODH, COL5A1, CDK8, NEDD4L, MMP27, SLC4A8, EIF4EBP2, TIPIN, ZNF682, TMEM130, ISG15, CIMAP1B, BFSP1, PLEKHB2, LGALS9C, NFASC, PLCL2, SUPT16H, TLNRD1, ETV4, TPM3, KRT34, CLSPN, IFI27, KRT17, NME5, TGFB2, EHD3, ALDH5A1, LYPD6, CARD10, EXO1, SERPINE2, CDKN3, IL21R, KLF11, FRY, TMPO, CXCL2, RAB11FIP2, ING3, NEDD4, TRO, SCIN, POP5, CSGALNACT1, GINS4, PRICKLE1, TAP1, GALNT12, SLC68A1, HIPK2, ANGPTL2, PCED1B, XPNPEP2, MANEAL, CUL4A, MEF2C, TUBB4B, ACVR2B, RBL1, NCAM2, RAB27B, SLC38A5, GPX8, SKAP2, IFIT2, SLC7A7, PKDCC, SLC39A11, SVEP1, FNIP2, NSD2, FBXO2, CDKN2B, PLEKHB1, SLC2A10, CCDC85C, ELN, PANX2, TUBG1, MMD, SYNJ2, MGP, LPXN, GSTT2B, LRRC20, ARRDC3, ATAD2B, KCNJ14, BTN3A1, ATP2A3, CASP5, ABAT, EIF1AX, ABTB1, AKAP12, CHFR, CEP131, TPK1, KIF11, STK40, SCG2, FOXM1, ANKRD2, CCDC28A, SDC3, TGOLN2, TBC1D5, PIH1D2, FBXL22, AKR1B10, PCDH7, ZWINT, CARD6, IFI6, MT1A, PTX3, E2F7, ZCCHC17, SPRY1, SLC25A10, ARID5A, CFH, CDC25B, MEDAG, SLC23A3, ESR1, SLC47A2, ACAT2, DDAH1, LGALS9, DRAM1, LRATD1, SPTBN4, ADAT1, RELB, MPV17L, NEURL1B, GALNT16, SMCO2, MCM10, KIF24, MKNK2, CDKN1C, MAP6, CLCN5, PSG8, SH2D4A, TMEM64, ZCCHC2, SMIM14, CYB5R2, IFI44, DDX60, TRIM63, SLC7A11, ACSS1, RAB40B, HELZ2, SLC16A11, ANXA8L1, EMCN, MBTD1, LAMP2, TUBB3, ST3GAL5, MEI1, ABTB3, GXYLT1, BDH2, BAALC, FGF2, MX2, PI16, PPARGC1A, CASP4, PLTP, MFAP3L, IFIH1, GDE1, RAB33A, NPR3, FBXO10, CPT1B, TUBA1B, TMEM168, AP1G1, HSP90B1, DOCK4, TOMM5, GNAZ, CCN5, KCNB1, CYTH1, TMEM97, SPG7, CHMP3, KLHL24, PTRH1, TMEM201, ADGRG1, CENPU, TMEM25, MCF2L, INIP, HMGA2, LOC728392, KIRREL3, PTGES, LDHA, SELENOP, DDX60L, SP100, EPHA5, IGF2, MEX3B, BCKDHB, BOLA3, TLE2, CLEC16A, TLCD1, CEACAM7, TMEM18, ANKRD52, LRIG3, IQCE, NPAS3, HLCS, DDB1, SH3BGR, HEY1, SLC2A14, EXTL1, CMPK2, RUVBL1, KCNJ2, CFL2, SLC38A12, PARP9, LYPLA2, SINHCAF, DKK2, ORC5, FAM234A, ZSWIM4, ARHGAP44, PICALM, DENND6A, LIMS2, IKBKE, B4GALT2, NAALADL1, CDH6, NLGN1, CPA3, FAM3C, SYNJ2BP, TMEM88, HOXA9, OTUD1, PDK4, RESF1, IL1RN, TRIML2, MAPRE1, DISP2, ZNF652, TRIQK, AKT3, FAM43A, TMEM98, AGFG2, GRP, RETREG3, TAGLN, STON1-GTF2A1L, SALL2, SNRNP25, BCL2L11, DHRS3, FRMD8, CXCL12, IFI44L, EVI2A, GBP2, ALPK3, FZD8, KDELR3, AP3B1, PHC2, ZBTB34, ASIC1, HVCN1, SDSL, DAG1, TNFAIP6, LASP1NB, TDG, SDF2L1, PSG1, SNTA1, CELF2, FLI1, MANSC1, BMP2K, FRAT2, NR4A2, FAM114A1, RNF44, TMEM54, RGS4, PABPC1L, MRGPRF, OR5H1, ASPH, CNOT6, CLIC3, SAT1, LRRC3, GMPR, NPM3, MT1X, SLC17A9, RIMS1, NKAPD1, CFAP263, IFIT3, GALNT1, ROR2, SUSD1, PBK, SORL1, ETV7, ADAMTS5, EGR2, GON7, VNN2, SLC4A7, H2BC21, AK9, DGLUCY, ANKRD35, RTP4, SPEF2, DDIT4, NUDT14, ADAMTS10, MFF, SP110, GNG10, LYN, DCP2, SKA2, PSG5, HTR2B, H2AC8, LCTL, CETN2, IMPA1, CDK2AP2, HTATIP2, PLCXD1, SUOX, PPIF, CD59, ESPNL, SYT11, HDAC9, PNMA8B, MCM6, PAQR6, CDKL2, SNX4, TMEM191B, OAS2, SMAGP, SESN3, CARD16, RPS6KA3, CLEC18B, EIF1AY, TIMP4, SRPRA, CAPS, PRXL2B, ATG16L2, CCZ1, CDS1, BACH1, GOLGA6L6, LYRM7, RGS2, KCNC4, BBC3, HRK, LMNB1, IGF2BP3
Column: Supplementary_Data3.xlsx-Sheet1-Table_SΙI_Details_of_gene_expression_alterations_according_to_microarray_analysis

Paper: PMC11529168
